Gene lists read by software from the paper's tables and supplementary files (Rummagene). Names were converted to human gene symbols, whatever the organism studied; row order is not kept.

Genes (1248): AAMP AASDHPPT AATF ABCD3 ABCF1 ABCF2 ABT1 ACAA1 ACACA ACACB ACAD11 ACAT1 ACOT9 ACTA1 ACTA2 ACTB ACTBL2 ACTC1 ACTG1 ACTG2 ACTL6A ACTR3C ADAR ADD1 ADD3 AFF1 AFF4 AFG2B AGAP3 AGK AGTPBP1 AIFM1 AKAP8 AKAP8L ALKBH5 ALYREF ANKHD1 ANKZF1 AP1B1 AP2A1 AP2A2 AP2B1 AP2M1 AP3B1 AP3D1 AP3S1 APOBEC3C APTX ARAF ARF1 ARF3 ARF5 ARHGAP19 ARHGEF2 ARMCX3 ASCC1 ASCC2 ASCC3 ASPH ASTE1 ATAD3A ATAD3B ATP12A ATP1A1 ATP1A2 ATP1A3 ATP1A4 ATP2A1 ATP2A2 ATP2A3 ATP4A ATP5F1A ATP5F1B ATP5F1C ATP5PO ATXN2L B3GALT6 BAG2 BAG6 BAIAP2L1 BAZ1A BBX BCAS2 BCKDHA BLM BMS1 BOLA2 BOP1 BRI3BP BRIX1 BSG BTBD1 BTBD2 BTF3 BUB3 BYSL C11orf98 C1D C1QBP C1S C1orf35 C8orf33 CAAP1 CAD CAMSAP3 CAPRIN1 CBX3 CBX4 CC2D1A CCDC137 CCDC146 CCDC59 CCDC8 CCDC86 CCNK CCNT1 CCP110 CCT2 CCT3 CCT4 CCT5 CCT6A CCT6B CCT7 CCT8 CD2BP2 CDC16 CDC27 CDC5L CDC7 CDC73 CDK1 CDK11A CDK12 CDK9 CDKN2A CDSN CEBPZ CENPU CEP170 CFL1 CGGBP1 CHCHD4 CHD4 CHERP CHLSN CHTF18 CHTOP CIRBP CKAP2 CKAP4 CKAP5 CLASP1 CLASP2 CLIP2 CLOCK CLPB CMAS CMSS1 CMTR1 CNP COPA COPE CPSF6 CPSF7 CPVL CSDE1 CSNK1A1 CSNK1E CSTA CTCF CTNND1 CTR9 CUL1 CUL3 CWF19L1 CYFIP2 DAB2IP DAP3 DARS1 DAXX DBR1 DBT DCAF5 DCD DDB1 DDX1 DDX10 DDX17 DDX18 DDX20 DDX21 DDX23 DDX24 DDX27 DDX28 DDX31 DDX3X DDX41 DDX46 DDX47 DDX49 DDX5 DDX50 DDX51 DDX52 DDX54 DDX55 DDX56 DDX6 DEK DEPDC1 DGCR8 DHCR7 DHX15 DHX16 DHX29 DHX30 DHX33 DHX36 DHX37 DHX40 DHX57 DHX9 DICER1 DIMT1 DIS3 DKC1 DNAJA1 DNAJA2 DNAJA3 DNAJB2 DNAJB6 DNAJB8 DNAJC13 DNAJC16 DNAJC2 DNAJC21 DNAJC7 DNAJC9 DNMT1 DPM1 DRG1 DSC1 DSG1 DSP DYNC2I1 EBNA1BP2 ECT2 EED EEF1A1 EEF1A2 EEF1B2 EEF1E1 EEF1G EEF2 EEFSEC EFTUD2 EIF2AK2 EIF2D EIF2S1 EIF2S2 EIF2S3 EIF3B EIF3D EIF3F EIF3I EIF4A1 EIF4A3 EIF4B EIF4G1 EIF5A EIF5B EIF6 ELAVL1 ELOA ELOB ELOC EMD ENO1 EPRS1 ERAL1 ERCC3 ERCC6 ERH ESF1 ESRRB ESYT2 ETFA EWSR1 EXOSC1 EXOSC10 EXOSC2 EXOSC3 EXOSC4 EXOSC5 EXOSC6 EXOSC7 EXOSC8 EXOSC9 FAM120A FAM120B FAM91A1 FANCI FAR1 FARS2 FARSA FASN FAU FBL FBLL1 FBXO31 FEN1 FHOD1 FIP1L1 FKBP3 FLG2 FMR1 FRG1 FTSJ3 FUS FXR1 FXR2 G3BP1 G3BP2 GALK1 GAPDH GAR1 GATAD2A GATAD2B GCC1 GEMIN2 GEMIN4 GEMIN5 GFAP GIGYF2 GKAP1 GLYR1 GNL2 GNL3 GNL3L GOLGA6L7 GPATCH2 GPATCH4 GPKOW GPRASP2 GPX4 GRM5 GRSF1 GRWD1 GSK3B GTF2F1 GTF2I GTF3C1 GTF3C2 GTF3C3 GTF3C4 GTF3C5 GTPBP1 GTPBP2 GTPBP4 GTPBP6 GTSE1 H1-0 H1-1 H1-10 H1-2 H1-3 H1-4 H1-6 H2AC14 H2AC20 H2AZ2 H2BC13 H2BC21 H3C15 H4C1 HACD3 HADHA HADHB HBA1 HBA2 HBB HBD HBE1 HBG1 HBG2 HBS1L HCFC1 HDAC1 HDAC2 HDLBP HELLS HERC5 HJURP HLTF HMMR HNRNPA0 HNRNPA1 HNRNPA2B1 HNRNPA3 HNRNPAB HNRNPC HNRNPD HNRNPF HNRNPH1 HNRNPH2 HNRNPK HNRNPL HNRNPLL HNRNPM HNRNPR HNRNPU HNRNPUL1 HNRNPUL2 HP1BP3 HRNR HS2ST1 HSP90AA1 HSP90AB1 HSP90B1 HSPA14 HSPA1A HSPA1B HSPA1L HSPA2 HSPA5 HSPA6 HSPA8 HSPA9 HSPD1 HUWE1 IARS1 ICE1 IGF2BP1 IGF2BP2 IGF2BP3 IGHMBP2 IK ILF2 ILF3 IMP3 IMP4 INTS3 IQGAP1 IQGAP3 IQSEC3 IRS4 ISG20L2 JPH1 JUP KARS1 KCTD12 KHDRBS1 KHSRP KIAA1328 KIF14 KIF18B KIF1A KIF1C KIF22 KIF23 KIF2A KIF2C KIF3C KIF4A KIFC1 KIN KLF12 KLF16 KLHDC4 KNOP1 KPNA1 KPNA2 KPNA6 KPNB1 KRI1 KRR1 KRT1 KRT10 KRT12 KRT13 KRT14 KRT15 KRT16 KRT17 KRT18 KRT19 KRT2 KRT20 KRT222 KRT24 KRT25 KRT26 KRT27 KRT28 KRT3 KRT31 KRT32 KRT33B KRT35 KRT36 KRT37 KRT38 KRT4 KRT5 KRT6A KRT6B KRT6C KRT7 KRT73 KRT74 KRT75 KRT76 KRT77 KRT79 KRT8 KRT80 KRT9 LAMTOR1 LARP1 LARP4 LARP7 LBR LDHA LDHAL6A LDHB LDHC LEO1 LGALS3BP LIG3 LLGL1 LLPH LOC102724594 LRPPRC LRRC30 LRRC41 LRRC47 LRRC59 LSG1 LSM12 LSM3 LSM4 LTV1 LUC7L LUC7L2 LUC7L3 LUZP1 LYAR MADD MAGED2 MAP4 MAP4K4 MAP7 MAP7D1 MAP7D2 MAP7D3 MARCKSL1 MARK2 MARK3 MARS1 MASP1 MAST3 MATR3 MAZ MBNL1 MCCC1 MCCC2 MCM10 MCM2 MCM3 MCM4 MCM5 MCM6 MCM7 MED1 METAP2 METTL13 METTL17 METTL26 MFAP1 MIB1 MICU1 MID1 MIF MKI67 MLF2 MLLT1 MOGS MORC2 MORF4L2 MOV10 MPG MPHOSPH10 MPHOSPH6 MPLKIP MRFAP1 MRM3 MRPL10 MRPL11 MRPL12 MRPL16 MRPL22 MRPL23 MRPL24 MRPL4 MRPL46 MRPL47 MRPL48 MRPL55 MRPL9 MRPS11 MRPS12 MRPS14 MRPS15 MRPS17 MRPS18B MRPS21 MRPS22 MRPS23 MRPS25 MRPS26 MRPS27 MRPS28 MRPS31 MRPS34 MRPS7 MRPS9 MRTO4 MSH2 MSH3 MSH6 MTA2 MTDH MTHFD1 MTHFD1L MTMR12 MTPAP MTREX MUC19 MYBBP1A MYEF2 MYH9 MYL12A MYL12B MYL6 MYL6B MYL7 MYO6 NACA NAP1L1 NAT10 NCAPD3 NCAPG2 NCAPH2 NCKAP1 NDUFA9 NEFH NEMF NET1 NFATC2IP NFXL1 NGDN NHP2 NHSL3 NIFK NIP7 NKRF NMD3 NME4 NMNAT1 NMT1 NOA1 NOB1 NOC2L NOC3L NOC4L NOL10 NOL6 NOL8 NOL9 NOLC1 NOM1 NONO NOP10 NOP14 NOP16 NOP2 NOP53 NOP56 NOP58 NOP9 NOSIP NPM1 NPM3 NRDE2 NSA2 NSD2 NSUN2 NSUN4 NSUN5 NTHL1 NTPCR NUCLEOLIN NUDT21 NUMA1 NUMB NUMBL NUSAP1 NXF1 OBSL1 OR4K3 OR7D2 OTUD4 P3H1 PA2G4 PABPC1 PABPC4 PAF1 PAK1IP1 PARP1 PARP2 PARS2 PC PCBP1 PCBP2 PCBP3 PCCA PCCB PCMT1 PDCD11 PDS5B PELO PES1 PFDN1 PFDN2 PFDN4 PGAM5 PHB1 PHB2 PHF10 PHF6 PHF8 PHGDH PINX1 PIP5K1A PKLR PKM PKN2 PKN3 PLK1 PLRG1 PNN PNO1 PNPLA6 POLDIP3 POLR1A POLR1B POLR1C POLR1E POLR1G POLR2A POLR2E POLR2H POLR3A POLR3B POLR3D POLR3E POLRMT POP1 POP4 POP7 POTEE POTEF POTEI POTEJ PPAN PPFIA1 PPIA PPIL1 PPIL2 PPP1CA PPP1CB PPP1CC PPP1R10 PPP2R2A PRC1 PRDX1 PRKCI PRKDC PRKRA PRMT1 PRMT5 PRPF19 PRPF3 PRPF31 PRPF4 PRPF40A PRPF6 PRPF8 PRPS1 PRR14L PRRC2A PRRC2C PRSS3 PSIP1 PSMC1 PSMC2 PSMC3 PSMC5 PSMD11 PSMD13 PSMD2 PSMD3 PSMG1 PTBP1 PTCD3 PTDSS1 PTK2 PUF60 PUM3 PURA PWP1 PWP2 PYCR2 QARS1 QKI RACGAP1 RACK1 RADIL RAE1 RAN RARS1 RBBP4 RBBP5 RBBP7 RBM10 RBM14 RBM15 RBM17 RBM19 RBM22 RBM25 RBM26 RBM27 RBM28 RBM34 RBM39 RBM4 RBM42 RBM5 RBMX RBX1 RCC2 RCL1 RCN2 RECQL REEP4 REPIN1 REXO4 RFC1 RFC2 RFC3 RFC4 RFC5 RIOK1 RIOK2 RIOX2 RMP24 RMP64 RNF2 RNH1 RPAP3 RPF2 RPL10 RPL10A RPL11 RPL12 RPL13 RPL13A RPL14 RPL15 RPL17 RPL18 RPL18A RPL19 RPL21 RPL22 RPL22L1 RPL23 RPL23A RPL24 RPL26 RPL26L1 RPL27 RPL27A RPL28 RPL29 RPL3 RPL30 RPL31 RPL32 RPL34 RPL35 RPL35A RPL36 RPL36A RPL36AL RPL37A RPL38 RPL39 RPL4 RPL5 RPL6 RPL7 RPL7A RPL7L1 RPL8 RPL9 RPLP0 RPLP1 RPLP2 RPN1 RPP14 RPP30 RPP38 RPP40 RPS10 RPS10-NUDT3 RPS11 RPS12 RPS13 RPS14 RPS15 RPS15A RPS16 RPS17 RPS18 RPS19 RPS19BP1 RPS2 RPS20 RPS21 RPS23 RPS24 RPS25 RPS26 RPS27 RPS27A RPS27L RPS28 RPS29 RPS3 RPS3A RPS4X RPS4Y1 RPS4Y2 RPS5 RPS6 RPS7 RPS8 RPS9 RPSA RRBP1 RRP1 RRP12 RRP15 RRP1B RRP7A RRP8 RRS1 RSBN1 RSBN1L RSL1D1 RTCB RTRAF RUVBL1 RUVBL2 SARS2 SART1 SBF1 SCAF4 SCN2A SCO2 SDAD1 SEC61B SECISBP2 SELENOH SERBP1 SF1 SF3A1 SF3A3 SF3B1 SF3B2 SF3B3 SF3B4 SF3B5 SFPQ SGPL1 SHOC2 SHROOM3 SIN3A SKP1 SLBP SLC16A1 SLC1A5 SLC25A1 SLC25A11 SLC25A13 SLC25A3 SLC25A31 SLC25A4 SLC25A5 SLC25A6 SLIT2 SLTM SLX9 SMARCA4 SMARCA5 SMARCB1 SMARCC1 SMC1A SMC2 SMC3 SMC4 SMC6 SMCHD1 SMN1 SMNDC1 SMU1 SND1 SNRNP200 SNRNP40 SNRNP70 SNRPA SNRPA1 SNRPB2 SNRPC SNRPD1 SNRPD2 SNRPD3 SNRPE SNRPF SNRPN SNU13 SNW1 SP1 SPATS2 SPATS2L SPEN SPOUT1 SPTY2D1 SRBD1 SRFBP1 SRP14 SRP68 SRP72 SRP9 SRPK1 SRPK2 SRPRA SRPRB SRRM1 SRSF1 SRSF11 SRSF2 SRSF3 SRSF5 SRSF6 SRSF7 SRSF9 SSB SSR4 SSRP1 STAU1 STAU2 STRAP STRBP SUGP2 SUPT16H SURF6 SYNCRIP SYNE1 SYT16 TAF1C TAF2 TAF6L TARBP2 TARDBP TARS2 TBC1D10B TBC1D4 TBL2 TBL3 TCERG1 TCF25 TCOF1 TCP1 TECR TEFM TERF2 TERF2IP TFAM TFB1M THOC2 THOC3 THRAP3 THYN1 TIMM50 TJP1 TJP2 TMA16 TMEM33 TMEM63A TMPO TNFRSF10B TOE1 TOP1MT TOP3B TOX4 TP53 TP53BP1 TRIM25 TRIM26 TRIM28 TRIP12 TRIP4 TRIR TRMT112 TRMT1L TRMT2A TRUB1 TSLIG3A TSLIG3B TSPYL1 TSR1 TSR3 TTBK1 TTC6 TTLL4 TUBA1A TUBA1B TUBA1C TUBA3C TUBA3D TUBA3E TUBA4A TUBA4B TUBA8 TUBAL3 TUBB TUBB1 TUBB2A TUBB2B TUBB3 TUBB4A TUBB4B TUBB6 TUBB8 TUFM TUT7 TXLNA TXN U2AF2 U2SURP UBA52 UBB UBC UBL4A UBTF UIMC1 UPF1 UPF2 UPF3B URB1 URB2 USP10 USP11 USP16 USP39 USP7 UTP14A UTP15 UTP18 UTP3 VIM VPS72 WDR11 WDR12 WDR18 WDR3 WDR36 WDR43 WDR48 WDR5 WDR55 WDR6 WDR76 WDR77 WDR82 WTAP XRCC1 XRCC5 XRCC6 XRN1 XRN2 YBX1 YBX3 YME1L1 YTHDC2 YTHDF1 YTHDF2 YWHAE YWHAQ YWHAZ YY1 YY2 ZBTB11 ZC3H11A ZC3H15 ZC3H18 ZC3H4 ZC3H8 ZC3HAV1 ZFC3H1 ZFP91 ZFR ZGPAT ZNF207 ZNF22 ZNF24 ZNF281 ZNF326 ZNF346 ZNF48 ZNF512 ZNF574 ZNF593 ZNF598 ZNF622 ZNF629 ZNF638 ZNF768 ZNF771 ZNF787 ZNF90 ZNF91 ZNHIT6
Column: mmc6.xlsx-Input_for_TOP1_Soluble-RPL4

Genes (463): ACAA1 ACACA ACACB ACAT1 ACSBG1 ACTA1 ACTA2 ACTB ACTBL2 ACTC1 ACTG1 ACTG2 ACTL6A ACTR3C ADH5 ADNP AFF1 AIFM1 ANKHD1 ANXA2 ARAF ARF1 ARF3 ARF5 ARID1A ATAD3B ATP12A ATP1A1 ATP1A2 ATP1A3 ATP1A4 ATP2A1 ATP2A2 ATP2A3 ATP4A ATP5F1A ATP5F1B ATP5F1C ATXN2L BAG2 BAG6 BLMH BSG C1QBP C1S CAD CALML5 CAMSAP3 CANX CBX3 CCT2 CCT3 CCT4 CCT5 CCT6A CCT6B CCT7 CCT8 CDC16 CDC37 CDKN2A CFL1 CHCHD4 CHD4 CHTOP CKAP5 CLPX COL1A1 COL1A2 CPVL CSTA CUL1 DBT DCD DDB1 DDX17 DDX39B DDX3X DDX5 DDX6 DEK DHCR7 DHX15 DHX9 DNAJA1 DNAJA2 DNAJA3 DNAJB2 DNAJB6 DNAJB8 DNAJC7 DPF2 DSC1 DSG1 DSP EEF1A1 EEF1A2 EEF1D EEF1E1 EEF1G EEF2 EFTUD2 EIF3I EIF4A3 ELAVL1 ELOC EMD ERH ESYT2 ETFA FABP5 FANCI FAR1 FASN FAU FBL FBLL1 FBXO31 FLG2 FUS GALK1 GAPDH GATAD2A GATAD2B GCC1 GFAP GOLGA6L7 GRM5 H1-0 H1-1 H1-2 H1-3 H1-4 H1-6 H2AC14 H2AC20 H2AC7 H2AZ2 H2BC13 H2BC21 H3-5 H4C1 HBA1 HBA2 HBB HBD HBE1 HBG1 HBG2 HDAC1 HNRNPA1 HNRNPA2B1 HNRNPA3 HNRNPAB HNRNPC HNRNPD HNRNPF HNRNPH1 HNRNPK HNRNPL HNRNPM HNRNPU HRNR HSP90AA1 HSP90AB1 HSP90B1 HSPA1A HSPA1B HSPA1L HSPA2 HSPA5 HSPA6 HSPA8 HSPA9 HSPD1 ICE1 IK ILF2 ILF3 INO80 INTS3 IRS4 JUP KARS1 KDM1A KHDRBS1 KPNA2 KPNB1 KPRP KRIT1 KRT1 KRT10 KRT12 KRT13 KRT14 KRT15 KRT16 KRT17 KRT18 KRT19 KRT2 KRT20 KRT222 KRT24 KRT25 KRT26 KRT27 KRT28 KRT3 KRT31 KRT32 KRT33B KRT35 KRT36 KRT37 KRT38 KRT4 KRT5 KRT6A KRT6B KRT6C KRT7 KRT73 KRT74 KRT75 KRT76 KRT77 KRT79 KRT8 KRT80 KRT9 LAMTOR1 LDHA LDHAL6A LDHB LDHC LGALS3BP LGALS7 LMNB1 LSM12 MADD MAGED2 MAGEE1 MAP1B MASP1 MATR3 MBD3 MCCC1 MCCC2 MDC1 METTL26 MIB1 MKI67 MLF2 MORC1 MRPL47 MTA1 MTA2 MYH9 MYL12A MYL12B MYL6 MYL6B MYL7 NCCRP1 NDUFA9 NEFH NMD3 NONO NOP2 NPM1 NTPCR PARP1 PC PCBP1 PCBP2 PCBP3 PCCA PCCB PCMT1 PDS5B PELP1 PFDN1 PFDN2 PFDN4 PGAM5 PKLR PKM POLR2E POLR2H POTEE POTEF POTEI POTEJ PPIA PPP1R12C PRDX1 PRKDC PRPF19 PRPF8 PRSS3 PSMC1 PSMC2 PSMC3 PSMC5 PSMD11 PSMD13 PSMD2 PSMD3 PSMG1 RACK1 RAD21 RADIL RALY RAN RBBP4 RBBP7 RBM39 RBMX RCC1 RCN2 RIF1 RPL11 RPL22 RPL23 RPL23A RPL31 RPL35 RPL37A RPL38 RPL39 RPLP0 RPLP2 RPS10 RPS10-NUDT3 RPS11 RPS12 RPS14 RPS16 RPS17 RPS18 RPS19 RPS2 RPS20 RPS23 RPS24 RPS25 RPS26 RPS27 RPS27A RPS27L RPS29 RPS3 RPS4X RPS4Y1 RPS4Y2 RPS7 RPSA RRBP1 RUVBL1 RUVBL2 RYR3 SCN2A SCO2 SERBP1 SERPINB12 SF3B1 SF3B2 SF3B3 SFPQ SHROOM3 SKP1 SLC1A5 SLC25A11 SLC25A13 SLC25A3 SLC25A31 SLC25A4 SLC25A5 SLC25A6 SMARCA1 SMARCA4 SMARCC1 SMARCC2 SMARCD1 SMARCD2 SMARCE1 SMC1A SMC3 SMCHD1 SNRNP200 SNRPA SNRPA1 SNRPB2 SNRPD2 SNRPD3 SNRPE SNU13 SRRM1 SRRT SSR4 SUPT16H SYNCRIP TARDBP TBC1D4 TCP1 TGM1 THOC2 TIMM50 TMPO TNFRSF10B TOMM22 TOP1 TOP2B TP53BP1 TRIM28 TRIM38 TTC6 TTLL4 TTN TUBA1A TUBA1B TUBA1C TUBA3C TUBA3D TUBA3E TUBA4A TUBA4B TUBA8 TUBAL3 TUBB TUBB1 TUBB2A TUBB2B TUBB3 TUBB4A TUBB4B TUBB6 TUBB8 TUFM TXN UBA52 UBB UBC UBL4A USP11 VIM WDR18 WDR3 WDR37 WDR48 WDR5 XRCC5 XRCC6 YBX1 YBX3 YTHDF2 YWHAE YWHAQ YWHAZ YY1 YY2 ZNF90
Column: mmc6.xlsx-Input_for_TOP2A_Chromatin-ATP5F1A

Genes (909): AATF ABCF1 ABCF2 ACAA1 ACACA ACACB ACADM ACAT1 ACTA1 ACTA2 ACTB ACTBL2 ACTC1 ACTG1 ACTG2 ACTR3C ADAR AFF1 AIFM1 ANKZF1 ANXA2 AP2A1 AP2A2 AP2B1 AP2M1 AP3D1 APOBEC3C ARAF ARF1 ARF3 ARF4 ARF5 ARHGEF2 ARMCX3 ASCC3 ATAD3A ATAD3B ATP12A ATP1A1 ATP1A2 ATP1A3 ATP1A4 ATP2A1 ATP2A2 ATP2A3 ATP4A ATP5F1A ATP5F1B ATP5F1C ATP5PO ATXN2L BAG2 BAG6 BBX BCAS2 BCLAF1 BLMH BMS1 BOP1 BRIX1 BSG BUB3 BUD13 BUD23 BYSL C1QBP C1S C1orf35 C8orf33 CAD CALML5 CAMSAP3 CAPRIN1 CASP14 CC2D1A CCDC137 CCDC59 CCDC86 CCNK CCT2 CCT3 CCT4 CCT5 CCT6A CCT6B CCT7 CCT8 CDC5L CDC73 CDKN2A CEBPZ CEP170 CFL1 CHCHD4 CHD3 CHD4 CHLSN CHTF18 CHTOP CKAP2 CKAP4 CKAP5 CLPB CLTC CMAS CNP COL1A1 COL1A2 COPA CPSF7 CPT1A CPVL CSDE1 CSNK1A1 CSNK1E CSNK2A1 CSTA CUL1 CWF19L1 CYFIP2 DARS1 DCD DDB1 DDX1 DDX10 DDX17 DDX18 DDX21 DDX24 DDX27 DDX31 DDX39B DDX3X DDX41 DDX47 DDX49 DDX5 DDX50 DDX52 DDX54 DDX55 DDX56 DDX6 DENR DHCR7 DHX15 DHX16 DHX29 DHX30 DHX36 DHX37 DHX57 DHX9 DIS3 DKC1 DLST DNAJA1 DNAJA2 DNAJA3 DNAJB2 DNAJB6 DNAJB8 DNAJC16 DNAJC21 DNAJC7 DNMT1 DPM1 DSC1 DSG1 DSP EBNA1BP2 ECT2 EEF1A1 EEF1A2 EEF1D EEF1E1 EEF1G EEF2 EFTUD2 EIF2AK2 EIF2S2 EIF2S3 EIF3D EIF3I EIF4A1 EIF4A3 EIF4B EIF4E EIF4G1 EIF5A EIF5B ELAVL1 ELOA ELOC EMD EPRS1 ERH ERLIN2 ESF1 ESYT2 EWSR1 EXOSC1 EXOSC10 EXOSC2 EXOSC3 EXOSC4 EXOSC6 EXOSC7 EXOSC8 EXOSC9 FABP5 FAF2 FAM120A FANCI FAR1 FARSA FASN FAU FBL FBLL1 FBXO31 FEN1 FLG2 FMR1 FTSJ3 FUS FXR1 FXR2 G3BP1 G3BP2 GALK1 GAPDH GARS1 GATAD2A GATAD2B GEMIN4 GFAP GKAP1 GLYR1 GNAS GNL2 GNL3 GOLGA2 GOLGA6L7 GPATCH4 GRM5 GRWD1 GTF2I GTF3C1 GTF3C2 GTF3C3 GTF3C4 GTF3C5 GTPBP1 GTPBP4 GTPBP6 H1-0 H1-1 H1-10 H1-2 H1-3 H1-4 H1-5 H1-6 H2AC14 H2AC20 H2AC7 H2AZ2 H2BC13 H2BC21 H3-5 H4C1 HACD3 HADHA HADHB HAL HBA1 HBA2 HBB HBD HBE1 HBG1 HBG2 HDAC1 HDLBP HELZ HERC5 HMGN2 HNRNPA0 HNRNPA1 HNRNPA2B1 HNRNPA3 HNRNPAB HNRNPC HNRNPD HNRNPF HNRNPH1 HNRNPK HNRNPL HNRNPLL HNRNPM HNRNPR HNRNPU HNRNPUL1 HP1BP3 HRNR HSP90AA1 HSP90AB1 HSP90B1 HSPA1A HSPA1B HSPA1L HSPA2 HSPA4 HSPA5 HSPA6 HSPA8 HSPA9 HSPD1 HSPH1 HUWE1 ICE1 IDH2 IGF2BP1 IGF2BP3 IGHMBP2 IK ILF2 ILF3 IMMT IMPDH2 INTS3 IRS4 JUP KARS1 KCTD12 KHDRBS1 KIF1C KIF2A KIF2C KIF5B KNOP1 KPNA2 KPNB1 KRI1 KRT1 KRT10 KRT12 KRT13 KRT14 KRT15 KRT16 KRT17 KRT18 KRT19 KRT2 KRT20 KRT222 KRT24 KRT25 KRT26 KRT27 KRT28 KRT3 KRT31 KRT32 KRT33B KRT35 KRT36 KRT37 KRT38 KRT4 KRT5 KRT6A KRT6B KRT6C KRT7 KRT73 KRT74 KRT75 KRT76 KRT77 KRT79 KRT8 KRT80 KRT9 KTN1 LAMTOR1 LARP1 LARP4 LARP7 LDHA LDHAL6A LDHB LDHC LENG8 LGALS3BP LGALS7 LOXHD1 LRPPRC LRRC47 LRRC59 LSG1 LSM12 LSM14A LTV1 LUC7L LUC7L2 LUC7L3 LYAR MADD MAGED1 MAGED2 MAGEE1 MAP4 MAP4K4 MAP7 MAP7D1 MAPK1 MARK2 MARK3 MASP1 MATR3 MAZ MCCC1 MCCC2 MCM2 MCM3 MCM3AP MCM4 MCM5 MCM7 METAP2 METTL26 MIB1 MKI67 MLF2 MOV10 MPHOSPH10 MRM3 MRPL22 MRPL47 MRPS11 MRPS12 MRPS14 MRPS17 MRPS21 MRPS22 MRPS25 MRPS27 MRPS34 MRPS35 MRPS5 MRPS7 MRTO4 MTA2 MTDH MTHFD1 MTREX MYBBP1A MYEF2 MYH9 MYL12A MYL12B MYL6 MYL6B MYL7 NACA NAP1L1 NAT10 NCAPG2 NCAPH2 NCCRP1 NCKAP1 NDUFA9 NDUFS3 NEFH NEMF NGDN NIFK NIP7 NKRF NMD3 NMNAT1 NMT1 NOB1 NOC2L NOL10 NOL6 NOL9 NOM1 NONO NOP16 NOP2 NOP53 NOP56 NOP58 NPM1 NPM3 NSA2 NSMCE3 NSUN2 NSUN4 NTPCR NUCLEOLIN NUDT21 NUMA1 NUP188 NUP214 NUSAP1 OASL OBSL1 PABPC1 PAICS PARP1 PC PCBP1 PCBP2 PCBP3 PCCA PCCB PCMT1 PDCD11 PDHA1 PELO PES1 PFDN1 PFDN2 PFDN4 PFKL PGAM5 PHB2 PHF6 PHF8 PKLR PKM PKP1 PLRG1 PNO1 POLR1A POLR1C POLR1G POLR2B POLR2E POLR2H POLRMT POP1 POTEE POTEF POTEI POTEJ PPIA PPM1G PPP1CC PRDX1 PRKCI PRKDC PRKRA PRMT5 PRPF19 PRPF40A PRPF8 PRPS1L1 PRR14L PRRC2A PRRC2C PRSS3 PSMA3 PSMB6 PSMC1 PSMC2 PSMC3 PSMC4 PSMC5 PSMC6 PSMD11 PSMD13 PSMD2 PSMD3 PSMG1 PTBP1 PTCD3 PUM3 PURA PURB PWP1 PWP2 RAB14 RACK1 RADIL RAE1 RAN RANGAP1 RBBP4 RBBP7 RBM14 RBM15 RBM19 RBM25 RBM26 RBM28 RBM34 RBM39 RBM4 RBMX RCC2 RCL1 RCN2 REXO4 RFC1 RFC2 RFC3 RFC4 RFC5 RICTOR RIOX2 RNH1 RPF2 RPL10 RPL10A RPL11 RPL12 RPL13 RPL13A RPL14 RPL15 RPL17 RPL18 RPL18A RPL19 RPL21 RPL22 RPL22L1 RPL23 RPL23A RPL24 RPL26 RPL26L1 RPL27 RPL27A RPL28 RPL29 RPL3 RPL30 RPL31 RPL32 RPL34 RPL35 RPL35A RPL36 RPL36AL RPL37A RPL38 RPL39 RPL4 RPL5 RPL6 RPL7 RPL7A RPL8 RPL9 RPLP0 RPLP1 RPLP2 RPP30 RPP40 RPS10 RPS10-NUDT3 RPS11 RPS12 RPS13 RPS14 RPS15 RPS15A RPS16 RPS17 RPS18 RPS19 RPS2 RPS20 RPS23 RPS24 RPS25 RPS26 RPS27 RPS27A RPS27L RPS29 RPS3 RPS3A RPS4X RPS4Y1 RPS4Y2 RPS5 RPS6 RPS7 RPS8 RPS9 RPSA RRBP1 RRP1 RRP12 RRP15 RRP1B RRP8 RRS1 RSBN1 RSBN1L RSL1D1 RTCB RTRAF RUVBL1 RUVBL2 S100A9 SAMHD1 SARS2 SART1 SCAF11 SCN2A SCO2 SEC61B SERBP1 SERPINB12 SERPINH1 SF1 SF3B1 SF3B2 SF3B3 SF3B4 SFPQ SGPL1 SHROOM3 SKP1 SLC1A5 SLC25A1 SLC25A11 SLC25A13 SLC25A3 SLC25A31 SLC25A4 SLC25A5 SLC25A6 SLIRP SMARCA4 SMC1A SMC2 SMC3 SMC4 SMCHD1 SMNDC1 SNRNP200 SNRNP70 SNRPA SNRPA1 SNRPB2 SNRPD1 SNRPD2 SNRPD3 SNRPF SNRPN SNU13 SNW1 SPATS2 SPATS2L SPOUT1 SPTBN1 SPTLC1 SRBD1 SRP14 SRP72 SRP9 SRPK1 SRPK2 SRPRA SRPRB SRRM1 SRRM2 SRRT SRSF1 SRSF2 SRSF3 SRSF5 SRSF6 SRSF7 SRSF9 SSR4 STAU1 STAU2 STIP1 STK31 STOML2 STRAP SUGP2 SUMO4 SYNCRIP TARDBP TBC1D4 TBL2 TBL3 TCF25 TCOF1 TCP1 TGM1 TGM3 THOC2 THRAP3 TIMM50 TJP1 TJP2 TKT TMEM165 TMEM33 TMPO TNFRSF10B TOE1 TOP1 TOP2B TPI1 TPP1 TRA2B TRIM25 TRIM26 TRIM28 TRIM38 TRIP12 TRMT1L TRMT2A TSC2 TSLIG3A TSLIG3B TSR1 TTC6 TTLL4 TUBA1A TUBA1B TUBA1C TUBA3C TUBA3D TUBA3E TUBA4A TUBA4B TUBA8 TUBAL3 TUBB TUBB1 TUBB2A TUBB2B TUBB3 TUBB4A TUBB4B TUBB6 TUBB8 TUFM TXN U2AF1 U2AF2 U2SURP UBA52 UBB UBC UBL4A UBTF UPF1 UPF3B USP10 USP11 USP9X UTP18 UTP23 VAPA VIM WDR11 WDR18 WDR3 WDR36 WDR48 WDR5 WDR6 WDR76 WDR82 XRCC5 XRCC6 XRN2 YBX1 YBX3 YTHDC1 YTHDC2 YTHDF2 YWHAE YWHAQ YWHAZ YY1 YY2 ZC3H11B ZC3H15 ZC3H18 ZC3HAV1 ZFP91 ZFR ZGPAT ZNF207 ZNF24 ZNF346 ZNF451 ZNF512 ZNF598 ZNF629 ZNF768 ZNF90
Column: mmc6.xlsx-Input_for_TOP2A_Soluble-HSPA8

Genes (441): ACAA1 ACACA ACACB ACAT1 ACTA1 ACTA2 ACTB ACTBL2 ACTC1 ACTG1 ACTG2 ACTL6A ACTR3C ADAR AFF1 AIFM1 ANKHD1 ANKRD1 ANXA2 ARAF ARF1 ARF3 ARF5 ATAD3B ATP12A ATP1A1 ATP1A2 ATP1A3 ATP1A4 ATP2A1 ATP2A2 ATP2A3 ATP4A ATP5F1A ATP5F1C ATXN2L BAG2 BAG6 BSG C1QBP C1S CAD CALML5 CBX3 CCT2 CCT3 CCT4 CCT5 CCT6A CCT6B CCT7 CCT8 CDC37 CDKN2A CDSN CENPV CFL1 CHCHD4 CHD4 CHTOP CKAP5 CLPX COL1A1 COL1A2 COPS4 CPS1 CPVL CSTA CUL1 DCD DDB1 DDX1 DDX17 DDX21 DDX39B DDX3X DDX5 DDX6 DHCR7 DHX15 DHX9 DMD DNAH6 DNAJA1 DNAJA2 DNAJA3 DNAJB2 DNAJB6 DNAJB8 DNAJC7 DSC1 DSG1 DSP EEF1A1 EEF1A2 EEF1E1 EEF1G EEF2 EIF3I EIF4A1 EIF5B ELAVL1 ELOC EMD ERH ESYT2 ETFA FABP5 FANCI FAR1 FASN FAU FBL FBXO31 FCRL3 FLG2 FMR1 FUS FXR1 GALK1 GAPDH GATAD2B GFAP GOLGA6L7 GRM5 GTF2I H1-1 H1-2 H1-3 H1-4 H1-6 H2AC14 H2AC20 H2AZ1 H2BC13 H4C1 HBA1 HBA2 HBB HBD HBE1 HBG1 HBG2 HDAC1 HNRNPA0 HNRNPA1 HNRNPA2B1 HNRNPA3 HNRNPAB HNRNPC HNRNPD HNRNPF HNRNPH1 HNRNPK HNRNPL HNRNPM HNRNPU HRNR HSP90AA1 HSP90AB1 HSPA1A HSPA1B HSPA1L HSPA2 HSPA5 HSPA6 HSPA8 HSPA9 HSPD1 ICE1 IGF2BP1 ILF2 ILF3 INTS3 IRS4 JUP KARS1 KDM1A KHDRBS1 KPNA2 KPNB1 KRT1 KRT10 KRT12 KRT13 KRT14 KRT15 KRT16 KRT17 KRT18 KRT19 KRT2 KRT20 KRT222 KRT24 KRT25 KRT26 KRT27 KRT28 KRT3 KRT31 KRT32 KRT33B KRT35 KRT36 KRT37 KRT38 KRT4 KRT5 KRT6A KRT6B KRT6C KRT7 KRT73 KRT74 KRT75 KRT76 KRT77 KRT79 KRT8 KRT80 KRT9 LAMTOR1 LDHA LDHAL6A LDHB LDHC LGALS3BP LRPPRC LSM12 LUZP1 MADD MAGED2 MARF1 MASP1 MCCC1 MCCC2 MCM10 METTL26 MIB1 MLF2 MRPL47 MTA1 MTA2 MTR MYH9 MYL12A MYL12B MYL6 MYL6B MYL7 NCCRP1 NDUFA9 NEFH NLRC5 NMD3 NONO NOP58 NPM1 NPM3 NTPCR PARP1 PC PCBP1 PCBP2 PCBP3 PCCA PCCB PCMT1 PDS5A PFDN1 PFDN2 PFDN4 PGAM5 PKLR PKM POLR2H POTEE POTEF POTEI POTEJ PPIA PRDX1 PRKDC PRPF19 PRSS3 PSMC1 PSMC2 PSMC3 PSMC5 PSMD11 PSMD13 PSMD2 PSMD3 PSMG1 RACK1 RAD21 RADIL RBBP4 RBBP7 RBM39 RBMX RCC1 RCN2 RPL22 RPL23 RPL23A RPL31 RPL35 RPL37A RPL38 RPL39 RPLP0 RPLP2 RPS10 RPS10-NUDT3 RPS11 RPS12 RPS13 RPS14 RPS16 RPS17 RPS18 RPS19 RPS2 RPS20 RPS23 RPS24 RPS25 RPS26 RPS27 RPS27A RPS27L RPS29 RPS3 RPS4X RPS4Y1 RPS4Y2 RPS7 RRBP1 RTCB RTRAF RUVBL1 RUVBL2 RYR2 S100A8 S100A9 SCN2A SCO2 SENP2 SERBP1 SF3B1 SF3B3 SHANK3 SHROOM3 SKP1 SLC1A5 SLC25A11 SLC25A13 SLC25A3 SLC25A31 SLC25A4 SLC25A5 SLC25A6 SMARCA4 SMARCA5 SMARCC1 SMARCD1 SMC1A SMC3 SMCHD1 SNRNP200 SNRPB2 SNRPD3 SNRPE SNU13 SPTBN1 SSR4 SUPT16H SYT9 TBC1D4 TCOF1 TCP1 TGM7 THOC2 TIMM50 TMEM132A TMPRSS9 TNFRSF10B TOMM22 TOP1 TOP2A TRIM28 TRIM38 TSLIG3A TTC6 TTLL4 TTN TUBA1A TUBA1B TUBA1C TUBA3C TUBA3D TUBA3E TUBA4A TUBA4B TUBA8 TUBAL3 TUBB TUBB1 TUBB2A TUBB2B TUBB3 TUBB4A TUBB4B TUBB6 TUBB8 TUFM TXN U2AF2 UBA52 UBB UBC UBE3A UBL4A USP11 VIM WDR48 WDR62 XRCC5 YBX1 YBX3 YTHDF2 YWHAE YWHAQ YWHAZ YY1 YY2 ZNF318 ZNF451 ZNF90
Column: mmc6.xlsx-Input_for_TOP2B_Chromatin-TOP2A

Genes (1338): AAAS AAMP AASDHPPT AATF ABCD3 ABCF1 ABCF2 ABI1 ABT1 ACAA1 ACACA ACACB ACADM ACAT1 ACOT9 ACTA1 ACTA2 ACTB ACTBL2 ACTC1 ACTG1 ACTG2 ACTL6A ACTR3C ADAR ADD1 ADRM1 AFF1 AFG3L2 AGAP1 AGPS AHCYL1 AHSA1 AIFM1 AIMP1 AIMP2 AIP AK6 AKAP8 AKAP8L ALDH18A1 ALKBH5 ALYREF AMOT ANAPC1 ANKHD1 ANKRD1 ANKZF1 ANXA2 AP2A1 AP2A2 AP2B1 AP2M1 AP3D1 AP3S1 ARAF ARF1 ARF3 ARF4 ARF5 ARHGEF2 ARIH1 ARL6IP4 ARRB2 ASB3 ASCC2 ASCC3 ATAD3A ATAD3B ATP12A ATP1A1 ATP1A2 ATP1A3 ATP1A4 ATP2A1 ATP2A2 ATP2A3 ATP4A ATP5F1A ATP5F1B ATP5F1C ATP5F1D ATP5MK ATP5PO ATXN2L AURKA AURKB AZGP1 BABAM1 BAG2 BAG4 BAG5 BAG6 BAZ1A BCAS2 BCKDHA BCKDK BLM BMS1 BOLA2 BOP1 BRIX1 BSG BUB3 BYSL C1QBP C1S C1orf35 C8orf33 CAAP1 CACYBP CAD CALM3 CALML5 CAMK2G CAND1 CAPN1 CAPRIN1 CAPZA1 CASP14 CBS CBX3 CBX6 CC2D1A CCAR2 CCDC137 CCDC146 CCDC47 CCDC59 CCDC8 CCDC86 CCNK CCNT1 CCT2 CCT3 CCT4 CCT5 CCT6A CCT6B CCT7 CCT8 CD2BP2 CDC37 CDC5L CDC7 CDC73 CDK4 CDK5RAP1 CDK9 CDKN2A CDSN CEBPZ CENPF CENPU CENPV CEP170 CEP55 CEP97 CFAP20 CFL1 CHCHD4 CHD4 CHERP CHLSN CHTF18 CKAP2 CKAP4 CKAP5 CLASP1 CLASP2 CLPB CLPX CLTC CLUH CMAS CNIH4 CNP COL1A1 COL1A2 COPA COPB1 COPB2 COPE COPS4 COXFA4 CPS1 CPSF1 CPSF6 CPSF7 CPT1A CPVL CSDE1 CSNK1A1 CSNK1E CSNK2A3 CSRP2 CSTA CSTB CTCFL CTPS1 CTR9 CUL1 CUL5 CWF19L1 CYFIP1 CYFIP2 DAP3 DARS1 DBN1 DBT DCAF13 DCD DCTPP1 DDB1 DDX1 DDX10 DDX17 DDX18 DDX20 DDX21 DDX23 DDX24 DDX27 DDX28 DDX31 DDX39B DDX3X DDX41 DDX46 DDX47 DDX49 DDX5 DDX50 DDX51 DDX52 DDX54 DDX55 DDX56 DDX6 DENR DGKE DHCR7 DHX15 DHX16 DHX29 DHX30 DHX33 DHX36 DHX37 DHX57 DHX9 DICER1 DIMT1 DIS3 DKC1 DLD DLST DMD DNAH6 DNAJA1 DNAJA2 DNAJA3 DNAJB12 DNAJB2 DNAJB6 DNAJB8 DNAJC13 DNAJC2 DNAJC7 DNAJC9 DNMT1 DNTTIP2 DOCK7 DPM1 DRG1 DSC1 DSG1 DSP DSTN EBNA1BP2 ECT2 EEF1A1 EEF1A2 EEF1B2 EEF1D EEF1E1 EEF1G EEF2 EEFSEC EFTUD2 EGLN1 EHMT1 EIF2AK2 EIF2D EIF2S1 EIF2S2 EIF2S3 EIF3A EIF3B EIF3D EIF3E EIF3F EIF3G EIF3I EIF4A1 EIF4A3 EIF4B EIF4E EIF4G1 EIF5A EIF5B EIF6 ELAVL1 ELOA ELOB ELOC ELP1 EMD ENO1 EPRS1 ERAL1 ERH ERLIN2 ESF1 ESPL1 ESS2 ESYT2 ETFA EWSR1 EXOC3L4 EXOSC1 EXOSC10 EXOSC2 EXOSC3 EXOSC4 EXOSC6 EXOSC7 EXOSC8 EXOSC9 FABP5 FAF2 FAM120A FAM120B FAM193B FANCI FAR1 FARSA FASN FAU FBL FBLL1 FBXO31 FCRL3 FEN1 FIP1L1 FKBP5 FKBP8 FLG2 FLII FLNC FMR1 FRG1 FTH1 FTSJ3 FUBP3 FUS FXR1 FXR2 G3BP2 GALK1 GAPDH GAR1 GARS1 GATAD2B GEMIN4 GEMIN5 GEMIN7 GFAP GFPT1 GIGYF2 GKAP1 GLYR1 GMPS GNAS GNL2 GNL3 GNL3L GOLGA2 GOLGA6L7 GPATCH4 GPRASP2 GPX1 GRM5 GRSF1 GRWD1 GSK3B GTF2F1 GTF2I GTF3C1 GTF3C2 GTF3C3 GTF3C4 GTF3C5 GTPBP1 GTPBP4 GTSE1 H1-0 H1-1 H1-10 H1-2 H1-3 H1-4 H1-6 H2AC14 H2AC20 H2AZ1 H2BC13 H2BC21 H3-5 H4C1 HACD3 HADHA HADHB HAT1 HAUS7 HBA1 HBA2 HBB HBD HBE1 HBG1 HBG2 HBS1L HCFC1 HDAC1 HDAC6 HDDC2 HDHD5 HDLBP HECTD1 HELLS HERC5 HEXIM1 HIGD1A HLTF HNRNPA0 HNRNPA1 HNRNPA2B1 HNRNPA3 HNRNPAB HNRNPC HNRNPD HNRNPF HNRNPH1 HNRNPK HNRNPL HNRNPLL HNRNPM HNRNPR HNRNPU HNRNPUL1 HOXA5 HP1BP3 HRNR HSD17B10 HSP90AA1 HSP90AB1 HSPA14 HSPA1A HSPA1B HSPA1L HSPA2 HSPA4L HSPA5 HSPA6 HSPA8 HSPA9 HSPB1 HSPD1 HSPH1 HUWE1 IARS1 IBA57 ICE1 IDH2 IFT74 IGF2BP1 IGF2BP3 IGHMBP2 IK IKBIP ILF2 ILF3 IMP4 IMPDH2 INO80C INTS3 IPO4 IPO5 IPO7 IQGAP1 IRS4 ISYNA1 JCHAIN JUP KARS1 KCTD12 KDM1A KHDRBS1 KHSRP KIF18A KIF1A KIF23 KIF2A KIF2C KIF3A KIF5C KIFC1 KNOP1 KPNA1 KPNA2 KPNB1 KRI1 KRR1 KRT1 KRT10 KRT12 KRT13 KRT14 KRT15 KRT16 KRT17 KRT18 KRT19 KRT2 KRT20 KRT222 KRT24 KRT25 KRT26 KRT27 KRT28 KRT3 KRT31 KRT32 KRT33B KRT35 KRT36 KRT37 KRT38 KRT4 KRT5 KRT6A KRT6B KRT6C KRT7 KRT73 KRT74 KRT75 KRT76 KRT77 KRT79 KRT8 KRT80 KRT9 LACRT LAMTOR1 LARP1 LARP4 LARP7 LARS1 LAS1L LBR LCN1 LDHA LDHAL6A LDHAL6B LDHB LDHC LEO1 LGALS3BP LIG3 LIN7C LLGL1 LLPH LOC102724594 LRP2 LRPPRC LRRC41 LRRC47 LRRC59 LSG1 LSM12 LTF LTV1 LUC7L LUC7L2 LUC7L3 LUZP1 LYAR LYZ MACF1 MADD MAGEB2 MAGED1 MAGED2 MAGED4 MAIP1 MAK MAP1S MAP2K3 MAP4 MAP4K4 MAP7 MAP7D1 MAP7D2 MAP7D3 MAPK1 MAPK3 MARCKSL1 MARF1 MARK2 MARK3 MARS1 MASP1 MAT2A MATR3 MAZ MCCC1 MCCC2 MCM10 MCM3 MCM4 MCM5 MCM6 MCM7 MCMBP METAP2 METTL13 METTL26 MFAP1 MIB1 MID1 MKI67 MLF2 MMS19 MOV10 MPG MPHOSPH10 MPHOSPH6 MRM3 MRPL11 MRPL12 MRPL22 MRPL23 MRPL24 MRPL37 MRPL47 MRPL49 MRPL53 MRPS12 MRPS14 MRPS2 MRPS21 MRPS22 MRPS23 MRPS24 MRPS25 MRPS26 MRPS27 MRPS31 MRPS34 MRPS35 MRPS7 MRTO4 MSH2 MSH6 MTA2 MTDH MTHFD1L MTHFD2 MTPAP MTPN MTR MTREX MYBBP1A MYH10 MYH9 MYL12A MYL12B MYL6 MYL6B MYL7 MYO9B NACA NAP1L1 NAP1L4 NAT10 NCAPD3 NCAPG NCAPG2 NCAPH2 NCCRP1 NCKAP1 NDUFA9 NDUFS3 NEFH NEMF NFX1 NFXL1 NGDN NHP2 NIFK NIP7 NKRF NLRC5 NMD3 NME1 NMT1 NOB1 NOC2L NOC3L NOC4L NOL10 NOL11 NOL6 NOL9 NOLC1 NOM1 NONO NOP16 NOP2 NOP53 NOP56 NOP58 NOP9 NOSIP NPEPPS NPM1 NPM3 NSA2 NSMCE4A NSUN2 NSUN5 NTPCR NUCLEOLIN NUDC NUDT21 NUFIP1 NUMB NUP107 NUP133 NUP155 NUP188 NUSAP1 NWD1 NXF1 OBSCN OBSL1 OGT OLA1 OPTC OSGEP OTUB1 OTUD4 PABPC1 PAF1 PAICS PAK1IP1 PARP1 PBRM1 PC PCBP1 PCBP2 PCBP3 PCCA PCCB PCMT1 PCNA PDCD11 PDHB PELO PES1 PFAS PFDN1 PFDN2 PFDN4 PGAM5 PGRMC1 PGRMC2 PHB2 PHF10 PHF6 PHF8 PHGDH PI4KA PIAS2 PIK3R4 PINX1 PIP5K1A PJA2 PKLR PKM PKN2 PKN3 PKP2 PLRG1 PNMA8A PNO1 PNPLA6 POLD1 POLDIP3 POLE POLE4 POLR1A POLR1B POLR1C POLR1E POLR1G POLR2A POLR2B POLR2C POLR2E POLR2H POLRMT POP1 POP4 POP7 POTEE POTEF POTEI POTEJ PPAN PPFIA1 PPIA PPM1G PPP1CB PPP1CC PPP1R10 PPP2CA PPP2R1A PPP2R2A PPP6C PPP6R3 PRDX1 PRDX2 PRDX3 PRDX4 PRKAR2A PRKCI PRKDC PRKRA PRMT1 PRMT5 PRPF19 PRPF3 PRPF31 PRPF4 PRPF40A PRPF6 PRPF8 PRPS1 PRRC2A PRRC2B PRRC2C PRSS3 PSMA1 PSMA2 PSMA3 PSMA5 PSMA6 PSMA7 PSMB5 PSMB6 PSMC1 PSMC2 PSMC3 PSMC4 PSMC5 PSMC6 PSMD1 PSMD11 PSMD13 PSMD2 PSMD3 PSMD4 PSMD6 PSMD7 PSMG1 PTBP1 PTCD3 PTDSS1 PTGES3 PTOV1 PTRH2 PUF60 PUM3 PURA PURB PWP1 PWP2 PYCR3 QARS1 RAB21 RAB5C RABGGTB RACGAP1 RACK1 RADIL RAE1 RAN RANGAP1 RARS1 RBBP4 RBBP7 RBM14 RBM15 RBM17 RBM19 RBM25 RBM26 RBM28 RBM34 RBM39 RBM4 RBM6 RBMS1 RBMX RCC2 RCL1 RCN2 REPIN1 REXO4 RFC1 RFC2 RFC3 RFC4 RFC5 RIOK1 RIOK2 RIOX2 RNF138 RNF2 RNF5 RNH1 RPAP3 RPF2 RPIA RPL10 RPL10A RPL11 RPL12 RPL13 RPL13A RPL14 RPL15 RPL17 RPL18 RPL18A RPL19 RPL21 RPL22 RPL22L1 RPL23 RPL23A RPL24 RPL26 RPL26L1 RPL27 RPL27A RPL28 RPL29 RPL3 RPL30 RPL31 RPL32 RPL34 RPL35 RPL35A RPL36 RPL36A RPL36AL RPL37A RPL38 RPL39 RPL4 RPL5 RPL6 RPL7 RPL7A RPL7L1 RPL8 RPL9 RPLP0 RPLP1 RPLP2 RPN1 RPP30 RPP38 RPP40 RPS10 RPS10-NUDT3 RPS11 RPS12 RPS13 RPS14 RPS15 RPS15A RPS16 RPS17 RPS18 RPS19 RPS19BP1 RPS2 RPS20 RPS23 RPS24 RPS25 RPS26 RPS27 RPS27A RPS27L RPS29 RPS3 RPS3A RPS4X RPS4Y1 RPS4Y2 RPS5 RPS6 RPS7 RPS8 RPS9 RPSA RRBP1 RRP1 RRP12 RRP15 RRP1B RRP7A RRP8 RRP9 RSBN1 RSL1D1 RTCB RTKN RTRAF RUVBL1 RUVBL2 S100A8 S100A9 SAMHD1 SARS2 SART1 SBF1 SCAF4 SCN2A SCO2 SDHA SEC61B SECISBP2 SERBP1 SERPINB12 SERPINH1 SETDB1 SF1 SF3A1 SF3B1 SF3B2 SF3B3 SF3B4 SGPL1 SHOC2 SHROOM3 SIMC1 SIN3A SKIC8 SKP1 SLBP SLC16A1 SLC1A5 SLC25A1 SLC25A10 SLC25A11 SLC25A13 SLC25A3 SLC25A31 SLC25A4 SLC25A5 SLC25A6 SLIRP SLIT2 SLK SLTM SMARCA4 SMARCA5 SMARCD1 SMC1A SMC2 SMC3 SMC4 SMC6 SMCHD1 SMNDC1 SMU1 SND1 SNRNP200 SNRNP40 SNRNP70 SNRPA SNRPA1 SNRPB2 SNRPD1 SNRPD2 SNRPD3 SNRPE SNRPF SNRPN SNU13 SNW1 SNX1 SPATS2 SPATS2L SPEN SPOUT1 SPTAN1 SPTBN1 SQSTM1 SRBD1 SRP14 SRP68 SRP72 SRP9 SRPK1 SRPK2 SRPRA SRPRB SRRM1 SRSF1 SRSF2 SRSF3 SRSF4 SRSF5 SRSF6 SRSF7 SRSF9 SSB SSR4 SSRP1 STAM2 STAU1 STAU2 STEEP1 STIP1 STOML2 STRAP STRBP STUB1 SUGP2 SUMO2 SUPT16H SUPT7L SYNCRIP TAF10 TAF6 TAF6L TAF8 TANGO6 TARBP2 TARDBP TARS2 TBC1D10B TBC1D4 TBCB TBL2 TBL3 TCF25 TCOF1 TCP1 TDP2 TECR TERF2 TERF2IP TFAM TFB1M TFIP11 THOC2 THUMPD3 TIMM23B TIMM50 TJP1 TJP2 TMA16 TMEM165 TMEM33 TMPO TNFRSF10B TOE1 TOMM22 TOP1 TOP2A TP53 TPM3 TPX2 TRAFD1 TRIM25 TRIM28 TRIM32 TRIM38 TRIP12 TRIP13 TRIR TRMT112 TRMT1L TRMT2A TRMT6 TRO TSLIG3A TSLIG3B TSR1 TSR3 TSSK3 TTC6 TTLL4 TTN TUBA1A TUBA1B TUBA1C TUBA3C TUBA3D TUBA3E TUBA4A TUBA4B TUBA8 TUBAL3 TUBB TUBB1 TUBB2A TUBB2B TUBB3 TUBB4A TUBB4B TUBB6 TUBB8 TUFM TUT7 TXLNA TXN U2AF2 U2SURP UBA1 UBA52 UBAP2L UBB UBC UBL4A UBTF UBXN1 UPF1 UPF2 UPF3B URB1 URB2 USP10 USP11 USP16 USP32 USP7 USP9X UTP14A UTP15 UTP18 UTP20 UTP3 VAPA VARS1 VBP1 VDAC2 VIM VPS16 VRK2 WDR11 WDR12 WDR18 WDR3 WDR36 WDR46 WDR48 WDR5 WDR55 WDR6 WDR62 WDR77 WDR82 XPO1 XPOT XRCC5 XRCC6 XRN1 XRN2 YBX1 YBX3 YTHDC1 YTHDC2 YTHDF1 YTHDF2 YWHAE YWHAG YWHAQ YWHAZ YY1 YY2 ZBTB11 ZC3H11A ZC3H15 ZC3H18 ZC3HAV1 ZCCHC8 ZFC3H1 ZFP91 ZFR ZGPAT ZNF207 ZNF24 ZNF281 ZNF326 ZNF451 ZNF512 ZNF574 ZNF598 ZNF622 ZNF629 ZNF638 ZNF768 ZNF90 ZNHIT6 ZRANB2 ZW10
Column: mmc6.xlsx-Input_for_TOP2B_Soluble-TUBB

Paper: PMC12603752 (part 3 of 8)
